Paper: PMC12555768
Gene lists read by software from the paper's tables and supplementary files (Rummagene). Names were converted to human gene symbols, whatever the organism studied; row order is not kept.

Column: mmc1.docx-0-Gene
Genes (14): MYH7, GAPDH, CAT, RYR2, CACNA1C, NPPB, NPPA, MYH6, ACTB, SOD1, MT-ND1, MT-ND2, ATP2A2, GPX1
